Paper: PMC11178778
Gene lists read by software from the paper's tables and supplementary files (Rummagene). Names were converted to human gene symbols, whatever the organism studied; row order is not kept.

Column: 41467_2024_49499_MOESM6_ESM.xlsx-Sheet1-Unnamed_1
Genes (74): ABL1, AGTRAP, AKAP9, ALK, ATIC, BCR, BRAF, CARS1, CCDC6, CD74, CEP89, CLCN6, CLIP1, CLTC, DCTN1, EML4, ERC1, ETV6, EZR, FAM131B, FCHSD1, FN1, GATM, GNAI1, GOLGA5, GOPC, HERPUD1, HIP1, HLA-A, HOOK3, KIAA1549, KIF5B, KLC1, KTN1, LMNA, LRIG3, LSM14A, MKRN1, MSN, MYO5A, NCOA4, NPM1, NTRK1, NTRK3, NUP214, PCM1, PPFIBP1, PRKAR1A, PWWP2A, RANBP2, RELCH, RET, RNF130, ROS1, SDC4, SEC31A, SHTN1, SLC34A2, SLC45A3, SND1, SQSTM1, STRN, TFG, TP53, TPM3, TPM4, TPR, TRIM24, TRIM27, TRIM33, VCL, WDCP, ZCCHC8, ZSCAN30

Column: 41467_2024_49499_MOESM7_ESM.xlsx-Sheet1-Unnamed_1
Genes (66): AGTRAP, AKAP9, ATIC, BCR, CARS1, CCDC6, CD74, CEP89, CLCN6, CLIP1, CLTC, DCTN1, EML4, ERC1, ETV6, EZR, FAM131B, FCHSD1, FN1, GATM, GNAI1, GOLGA5, GOPC, HERPUD1, HIP1, HLA-A, HOOK3, KIAA1549, KIF5B, KLC1, KTN1, LMNA, LRIG3, LSM14A, MKRN1, MSN, MYO5A, NCOA4, NPM1, NUP214, PCM1, PPFIBP1, PRKAR1A, PWWP2A, RANBP2, RELCH, SDC4, SEC31A, SHTN1, SLC34A2, SLC45A3, SND1, SQSTM1, STRN, TFG, TP53, TPM3, TPM4, TPR, TRIM24, TRIM27, TRIM33, VCL, WDCP, ZCCHC8, ZSCAN30

Column: 41467_2024_49499_MOESM7_ESM.xlsx-Sheet1-Unnamed_4
Genes (7): ABL1, ALK, BRAF, NTRK1, NTRK3, RET, ROS1

Column: 41467_2024_49499_MOESM11_ESM.xlsx-Sheet_1-Unnamed_1; 41467_2024_49499_MOESM11_ESM.xlsx-Sheet_1-Unnamed_4; 41467_2024_49499_MOESM14_ESM.xlsx-Supplementary_Fig_7-Supplementary_Fig_7k; 41467_2024_49499_MOESM14_ESM.xlsx-Supplementary_Fig_7-Supplementary_Fig_7l
Genes (74): ABL1, ALK, AXL, BLK, BMX, BTK, CSF1R, CSK, DDR1, DDR2, EGFR, EPHA1, EPHA2, EPHA3, EPHA4, EPHA5, EPHA6, EPHA7, EPHA8, EPHB1, EPHB2, EPHB3, EPHB4, EPHB6, ERBB2, ERBB3, ERBB4, FER, FES, FGFR1, FGFR2, FGFR3, FGFR4, FGR, FLT3, FRK, FYN, HCK, IGF1R, INSR, INSRR, ITK, JAK1, JAK2, JAK3, KIT, LCK, LTK, LYN, MATK, MET, MUSK, NTRK1, NTRK2, NTRK3, PDGFRA, PDGFRB, PTK7, RET, ROR1, ROR2, ROS1, RYK, SRC, SRMS, SYK, TEC, TEK, TNK1, TXK, TYK2, TYRO3, YES1, ZAP70

Column: 41467_2024_49499_MOESM12_ESM.xlsx-Sheet1-Unnamed_11
Genes (11): ALK, ARHGAP24, CLTC, COX7A2L, DCTN1, DNAH6, EML4, ERC1, HIP1, KCNQ3, PPP1R21

Column: 41467_2024_49499_MOESM14_ESM.xlsx-Fig_1-Fig_1e
Genes (16): ABL1, ALK, BCR, BRAF, CCDC6, CD74, EML4, ETV6, KIAA1549, NPM1, NTRK1, NTRK3, NUP214, RET, ROS1, TPM3

Column: 41467_2024_49499_MOESM14_ESM.xlsx-Supplementary_Fig_4-Unnamed_1
Genes (104): ADAM17, AKAP8L, AOPEP, ATAD2B, ATIC, ATP13A4, BCL11A, BIRC6, C12orf75, CDC42BPB, CDK15, CEBPZ, CENPF, CEP20, CEP43, CEP55, CLIP1, CLIP4, CLTC, CMTR1, CRIM1, CSTF1, CUX1, CYBRD1, DCHS1, DCTN1, DYSF, EIF2AK3, EML4, EML6, EPAS1, ERC1, FBN1, FBXO11, FBXO36, FUT8, GCC2, HIP1, HMBOX1, ITGAV, KIF5B, KLC1, LCLAT1, LIMD1, LMO7, LPIN1, LYPD1, MPRIP, MTA3, MYT1L, NCOA1, NFAT5, NPAT, NPM1, NYAP2, PHACTR1, PICALM, PLEKHA7, PLEKHH2, PLEKHM2, PPFIBP1, PPM1B, PRKAR1A, PRKCB, QKI, RBM20, SEC31A, SLC16A7, SLMAP, SMPD4, SOCS5, SORCS1, SOS1, SPECC1, SPECC1L, SPTBN1, SQSTM1, SRBD1, SRD5A2, STRN, SWAP70, TACR1, TANC1, TCF12, TFG, THADA, TNIP2, TOGARAM2, TP53BP1, TPM1, TPM3, TPR, TRAF2, TRAF3, TRIM24, TRIM66, TRIOBP, TSPYL6, TTC27, VIT, VKORC1L1, WDPCP, WDR37, WNK3

Column: 41467_2024_49499_MOESM14_ESM.xlsx-Supplementary_Fig_4-Supplementary_Fig_4b
Genes (26): ATIC, CDC42BPB, CENPF, CEP20, CEP43, CLTC, CSTF1, CUX1, EML4, HMBOX1, NFAT5, NPAT, NPM1, QKI, SLMAP, SPECC1, SQSTM1, STRN, TFG, TP53BP1, TPM1, TPM3, TRAF2, TRAF3, TRIM24, TRIOBP

Column: 41467_2024_49499_MOESM14_ESM.xlsx-Supplementary_Fig_4-Unnamed_48
Genes (83): ADD3, AFAP1, AMOTL2, ANK3, ANKS1B, ARHGAP12, CCDC186, CCDC3, CCDC6, CCDC88C, CD74, CDC42BPB, CEP43, CEP72, CLIP1, CLTC, CTNNA3, DOCK1, DYDC1, EML4, EML6, EPC1, EPHA5, EPS15, ERC1, EZR, FMNL2, GOPC, GPR139, GPRC5A, GPRC5B, GRIPAP1, IRF2BP2, KHDRBS1, KIAA1217, KIF13A, KIF5B, LIMA1, LMNA, LRIG3, LSM14A, MPRIP, MRPL24, MSN, MYO5C, P2RY8, PARD3, PCM1, PICALM, PPFIA1, PRDX1, PRKAR1A, PRKCQ, PRKG1, PRPF18, PTPRF, PTPRK, PTTG1IP, RASSF4, RBPMS, RDX, RELCH, RUFY2, SDC4, SIRT1, SLC34A2, SLC6A17, SLMAP, SORBS1, SQSTM1, ST13, TBC1D32, TFG, TMEM106B, TP53, TPD52L1, TPM3, TRIM24, TRIM27, TSSK4, WAC, WNK1, WTAP
